Paper: PMC7039088
Source: Rummagene, which extracts columns of genes from supplementary tables. Genes are given as human symbols even where the study used another organism, and not in the table's order.

Column: ol-19-03-1928.nxml--Gene
Caption: univariate survival analysis of JAK and STAT genes are presented in Fig. 4 and **Table II**  Prognostic survival analysis based on high or low expression of JAK and STAT family genesJAK1LowHighSTAT1STAT3STAT4STAT5BSTAT6
Genes (6): STAT3 STAT4 JAK1 STAT1 STAT6 STAT5B
